Paper: PMC11046356
Source: Rummagene, which extracts columns of genes from supplementary tables. Genes are given as human symbols even where the study used another organism, and not in the table's order.

Column: supplementary_material.pdf-0-Gene
Genes (8): CD163 FASLG IL10 IL12A PELI1 RAB5A TGFBI YOD1
